Paper: PMC3766266 (part 5 of 105)
Gene lists read by software from the paper's tables and supplementary files (Rummagene). Names were converted to human gene symbols, whatever the organism studied; row order is not kept.

Column: 1476-4598-12-70-S2.xlsx-McArdleWilzén_24_Up-Gene_ID
Genes (952): A2M, AAMDC, ABCA1, ABCA6, ABCA8, ABCB1, ABCD3, ABCG2, ABLIM3, ACAT1, ACOT13, ACOT9, ACP6, ACVR1, ADAM17, ADAM23, ADAM28, ADAM9, ADAMTS8, ADCY3, ADCYAP1, ADD3, ADGRA2, ADGRG6, ADI1, ADIRF, ADK, AFF1, AGA, AHCYL1, AHNAK, AHR, AIF1, AKAP13, AKR1C3, AKTIP, ALAD, ALDH1A1, ALDH1A3, ALDH3B1, ALDH6A1, ALDH9A1, AMOTL2, ANGPTL7, ANK3, ANO10, ANOS1, ANXA1, ANXA11, ANXA2, ANXA3, ANXA4, ANXA5, ANXA7, AOPEP, AP1S2, AP3S1, APBB2, APLP2, APOD, APOL2, APOL3, APP, AQP1, ARCN1, ARHGAP12, ARHGAP15, ARHGAP19, ARHGAP5, ARHGAP6, ARHGEF10, ARHGEF12, ARHGEF26, ARHGEF6, ARID5B, ARL1, ARL5A, ARPC1B, ASL, ASPA, ASPH, ASTN2, ATF6, ATOSB, ATP10D, ATP1A2, ATP1B2, ATP6V0E1, ATRAID, AVPI1, AXL, BACE2, BACH1, BAG3, BAMBI, BCAR3, BCHE, BCL2L2, BDH2, BDKRB2, BHLHE41, BHMT2, BIRC2, BIRC3, BLNK, BLOC1S1, BLVRB, BNC2, BPGM, BTG1, BTN3A1, BTN3A2, BTN3A3, C11orf24, C1R, C1RL, C1S, C1orf115, C2CD2, C3AR1, C5AR1, CAB39L, CADM3, CALCA, CALCB, CALCOCO2, CALHM2, CAP1, CAPN2, CAPN3, CAPN6, CAPNS1, CASKIN2, CASP1, CASP4, CAST, CAVIN1, CAVIN3, CBR1, CBX7, CCDC28A, CCND2, CCPG1, CCR1, CD2AP, CD302, CD58, CD59, CD63, CD74, CD81, CD9, CD99, CDH1, CDH19, CEBPD, CFH, CFHR2, CFI, CFLAR, CGA, CHCHD7, CHL1, CHMP2B, CHMP4A, CHPT1, CHST3, CIB1, CLCC1, CLEC7A, CLIC4, CLN5, CLU, CMPK1, CMTM6, CNN3, CNP, CNPY2, COA4, COBL, COL14A1, COL21A1, COL9A3, COLEC12, COMMD8, COMT, COPB2, COPS7A, COPZ2, COQ10B, CORO2B, CPQ, CREB3L2, CREB5, CREBL2, CREM, CRIM1, CRISPLD2, CRLF1, CRTAP, CRYAB, CRYBG3, CRYL1, CSF1, CSGALNACT2, CSRP1, CTDSP1, CTDSPL, CTNNA1, CTNNAL1, CTNNB1, CTNND1, CTSC, CTSO, CX3CR1, CXCL12, CYB5R1, CYB5R2, CYBRD1, CYFIP1, CYP1B1, DAAM2, DAG1, DAP, DCAF6, DDIT3, DDR1, DDR2, DEGS1, DENND2B, DEPTOR, DHRS3, DHRS7, DIMT1, DIRAS3, DISC1, DKK3, DMD, DMXL1, DNASE1L1, DNMBP, DNPEP, DOCK1, DOCK9, DPY19L1, DPY19L4, DPYD, DUSP22, DUSP4, DUSP6, DYNLT3, ECHDC2, ECM2, EDNRB, EEIG1, EFCAB14, EFEMP2, EFHD1, EFR3A, EFS, EGFR, EGR2, EGR3, EHBP1, EHD2, EHD4, EIF2AK3, ELAVL1, ELK3, EMC2, EMP2, ENDOD1, EPB41L2, EPB41L3, EPB41L4B, EPHA3, EPS8, ERAP1, ERBB2, ERBB3, ERBIN, ERLIN1, ERLIN2, ERP44, ETV1, ETV5, EVC, EVI5, F13A1, F3, F8, FA2H, FABP7, FAHD2A, FAM107A, FAM111A, FAM114A1, FAM13A, FAM162A, FAM3C, FAS, FBLN2, FBLN5, FBN2, FBXL4, FBXO2, FCER1A, FCGR2A, FCGR2B, FDX1, FEM1C, FERMT2, FEZ1, FEZ2, FGF1, FGF2, FGFR1, FGL2, FKBP10, FLNB, FMO2, FMO3, FNDC3B, FOLR2, FOSL2, FOXD1, FOXO1, FRMD4B, FST, FSTL3, FUT8, FXYD1, FYCO1, FZD1, FZD2, FZD6, FZD7, GABARAPL1, GALK2, GALNT10, GALNT2, GAREM1, GAS2L1, GAS7, GATAD2A, GATM, GBE1, GBP1, GBP2, GCA, GCLM, GLI3, GLT8D1, GLT8D2, GMFB, GNG12, GOLPH3L, GPC3, GPC4, GPM6B, GPR137B, GPR183, GRAMD2B, GRB14, GSN, GSTK1, GULP1, GYG1, HABP4, HADHB, HBEGF, HEPH, HEXB, HEXIM1, HEY1, HGF, HHAT, HIF1A, HIGD1A, HLA-DMA, HLA-DMB, HLA-DPA1, HLA-DPB1, HMG20B, HMGCL, HOXB7, HS2ST1, HSDL2, HSPA12A, HSPB2, HTATIP2, ID2, ID3, IDH3A, IFI16, IFITM2, IFITM3, IFNGR2, IGF1, IGFBP4, IGFBP6, IGSF1, IL13RA1, IL15, IL1RAP, IL6ST, INSIG1, IQGAP1, IQGAP2, ISCU, ITGA2, ITGA6, ITGA7, ITGAM, ITGAV, ITGB1BP1, ITGB4, ITGB8, ITIH5, ITM2B, ITPK1, ITPKB, ITPR1, ITPR2, ITPR3, ITPRID2, ITSN1, JADE2, JAM2, JRKL, KANK1, KANK2, KAT2B, KCMF1, KCNAB1, KCNMB4, KCNS3, KCTD12, KCTD9, KDELR3, KDSR, KIF13B, KIF16B, KIF1C, KLF3, KLF9, KLHL21, KLHL26, KRCC1, KTN1, KXD1, LAMA2, LAMA4, LAMB1, LAMB2, LAMC1, LAMP2, LARGE1, LDLR, LEPR, LGALS1, LGALS3, LGI1, LHFPL6, LIMA1, LIMCH1, LITAF, LMO2, LMTK1, LPAR1, LPAR6, LPL, LPP, LRIG1, LRP10, LRRC17, LST1, LTBP4, LUZP1, MAF, MAL, MAMLD1, MAN1A1, MAN2A1, MAN2A2, MAN2B2, MANSC1, MAP3K11, MAP4, MAPKAPK2, MARCHF2, MATN2, MBD2, MBNL1, MBNL2, MBOAT7, MBP, MCAM, MCFD2, MCTP1, MCUR1, MDFIC, MEF2C, MEF2D, MEGF9, MEOX2, MET, METRN, METTL5, MFAP3L, MFSD1, MGST2, MIA, MICALL2, MID1, MOB1A, MOCS2, MORC4, MOSPD2, MOXD1, MPC1, MPZ, MRPS28, MSN, MSR1, MT1E, MT1F, MT1G, MT1H, MT1HL1, MT1M, MT1X, MT2A, MTARC2, MTR, MVP, MXRA8, MYOF, MYOT, NAB2, NACC2, NAGA, NAP1L2, NBN, NCAM1, NCOR2, NCSTN, NDEL1, NDP, NDRG1, NDRG2, NDUFAF3, NEDD4, NEDD9, NEFH, NEK7, NENF, NEU1, NFE2L2, NGFR, NHERF1, NIBAN1, NID1, NID2, NLGN1, NLGN4X, NMI, NOTCH1, NOTCH2, NPC1, NPC2, NQO1, NQO2, NR1D2, NR2F1, NR2F2, NR3C1, NR3C2, NR4A2, NRIP1, NRN1, NRXN1, NRXN3, NTRK2, NUDT3, OGN, OLFML2A, OLFML2B, OLFML3, OMD, OPN3, ORAI3, OSBPL1A, OSR2, OSTM1, OXR1, P2RY14, P4HA2, PAAF1, PALM2AKAP2, PAM, PAMR1, PAQR6, PARN, PARP4, PBXIP1, PCSK1, PCSK5, PDE4A, PDE4D, PDE8B, PDGFB, PDGFC, PDGFRL, PDLIM4, PDP1, PDZD2, PDZRN3, PER1, PER2, PER3, PFKFB3, PHF10, PHF11, PHGDH, PICALM, PID1, PIEZO1, PIGK, PIGP, PIK3CB, PIP4K2C, PKD2, PKNOX2, PKP4, PLA2G4A, PLAAT3, PLAAT4, PLAT, PLCB1, PLCE1, PLEKHA4, PLEKHB1, PLEKHF2, PLK2, PLLP, PLOD3, PLP1, PLP2, PLPBP, PLPP1, PLPP3, PLS3, PLSCR1, PLSCR3, PLSCR4, PLXNB3, PMP2, PMP22, PNRC1, PON2, POPDC3, PPARD, PPFIBP2, PPP1R12B, PPP2R5A, PPT1, PPT2, PRELP, PRKD1, PRKD3, PRNP, PROS1, PRPS2, PRR13, PRRG1, PRSS23, PSME1, PTCH1, PTEN, PTER, PTGS1, PTN, PTPN13, PTPRE, PTPRZ1, PTX3, PXDC1, PXN, PYGL, QKI, QTMAN, RAB11FIP5, RAB13, RAB20, RAB21, RAB29, RAB31, RAB32, RAB38, RAB9A, RABEPK, RABGAP1L, RAI14, RALB, RAP1A, RARB, RARRES2, RASL12, RASSF2, RB1, RBPMS, RCAN1, RDX, REEP5, RELN, REXO2, RGL1, RHBDF1, RHOB, RHOC, RHOG, RHOQ, RIT1, RMDN1, RNASE1, RNASE4, RNF103, RNF13, RNF130, RPS27L, RPS6KA3, RRAS, RREB1, RTN4, RXRA, RXRG, S100A10, S100A6, S100B, SAMHD1, SASH1, SAT1, SAV1, SBSPON, SC5D, SCCPDH, SCD, SCN7A, SCP2, SDC4, SDCBP, SDHD, SEC62, SEL1L, SELENOP, SELP, SEMA3B, SEMA3C, SEMA3G, SEMA5A, SERINC3, SERPINA3, SERPINB1, SERPINB6, SERPINF1, SERPINI1, SERTAD2, SFRP4, SFRP5, SGCE, SGMS1, SH3BGR, SH3BGRL, SH3BP5, SHFL, SIK2, SLC15A3, SLC2A10, SLC2A5, SLC30A1, SLC35D2, SLC39A1, SLCO1C1, SLK, SMAD3, SMARCA2, SMOX, SNAP23, SNCA, SNCG, SNX1, SNX3, SNX7, SORBS1, SOWAHC, SOX10, SOX13, SOX9, SP100, SPARC, SPART, SPATA20, SPATA6, SPHK1, SPR, SPRED2, SPRY1, SPRY2, SPTBN1, SPTSSA, SQOR, SQSTM1, SRGN, SRPRA, SRPX, SRPX2, SSPN, ST3GAL6, ST6GALNAC2, ST6GALNAC5, STARD13, STAT6, STK10, STK3, STOM, STON1, STS, STXBP3, SUCLG2, SYDE1, SYNGR1, SYNPO, SYPL1, TAB2, TACC1, TAX1BP3, TBC1D15, TBC1D8, TBC1D9B, TCEAL9, TCF7L1, TCFL5, TCIM, TENT5A, TERF1, TFAP2A, TFE3, TFPI2, TGFB1I1, TGFBI, TGFBR2, TGFBR3, TGIF1, TGIF2, TGOLN2, THBS4, THYN1, TIGAR, TIMP3, TJP1, TJP2, TLE2, TLR2, TM6SF1, TMBIM1, TMBIM4, TMC6, TMED10, TMED5, TMED7, TMEM109, TMEM123, TMEM126B, TMEM135, TMEM140, TMEM158, TMEM168, TMEM176A, TMEM176B, TMEM184B, TMEM187, TMEM248, TMEM267, TMEM47, TMEM50B, TMOD2, TMT1A, TNFAIP6, TNFRSF10B, TNFRSF12A, TNFRSF1A, TNIP2, TNS1, TNS2, TNS3, TNXB, TOB1, TOB2, TOGARAM1, TOR1AIP1, TPCN1, TPD52L1, TPP1, TRAM2, TRIM22, TRIM38, TRIM5, TRIM8, TRIOBP, TRIP10, TRIP6, TRPS1, TSC22D2, TSC22D4, TSLIG3A, TSPAN8, TSPO, TULP3, UBL3, UFL1, USP25, USP8, UTS2, UXS1, VAMP5, VAPA, VCL, VGLL3, VIM, VIP, VLDLR, VWA5A, VWA8, WARS1, WFDC1, WIPF1, WIPI1, WLS, WNT5A, WWC3, WWP1, WWTR1, XPOT, YBX3, ZCCHC24, ZEB2, ZFP36L1, ZMAT3, ZMYM6, ZNF106, ZNF536

Column: 1476-4598-12-70-S2.xlsx-McArdleWilzén_34_Up-Gene_ID
Genes (942): A2M, ABCA1, ABCA6, ABCA8, ABCB1, ABCD3, ABCG2, ABLIM3, ACAA1, ACACB, ACKR1, ACOT13, ACOT9, ACVR1, ADAM23, ADAM28, ADAMTS8, ADARB1, ADCY3, ADCYAP1, ADD3, ADGRA2, ADGRG6, ADGRL4, ADH1B, ADIRF, ADRA2A, AHNAK, AHNAK2, AHR, AIF1, AK5, AKAP7, AKR1C3, AKTIP, ALAD, ALDH1A1, ALDH1A3, ALDH3A2, ALDH9A1, ALDOC, ALOX5, ANGPTL7, ANK3, ANKRD27, ANKRD6, ANXA1, ANXA11, ANXA2, ANXA3, ANXA4, ANXA5, ANXA7, AP1S2, AP3S1, APOD, APOL1, APOL2, APOL3, APP, AQP1, ARFIP1, ARHGAP12, ARHGAP15, ARHGAP19, ARHGAP45, ARHGAP5, ARHGAP6, ARHGEF10, ARHGEF12, ARHGEF6, ARL1, ARL4A, ARL6IP5, ARPC1B, ARPC5, ASPA, ASPH, ASTN2, ATOSB, ATP1A2, ATP1B2, ATP2B4, ATP6AP2, ATP6V0E1, ATP6V1E1, AVPI1, AXL, B2M, BACH1, BCAR3, BCL2L2, BHLHE41, BIRC3, BLNK, BLOC1S1, BLVRB, BMAL1, BNIP3L, BPGM, BST2, BTN3A1, BTN3A2, BTN3A3, C1R, C1RL, C1S, C1orf115, C1orf54, C3, C3AR1, C5orf15, CADM3, CALCA, CALHM2, CAP1, CAPN2, CAPN3, CAPN6, CAPNS1, CASKIN2, CASP1, CASP4, CASP7, CAVIN1, CAVIN3, CBX7, CCDC28A, CCL2, CCL5, CCND2, CCND3, CCPG1, CCR1, CD151, CD164, CD2AP, CD302, CD4, CD48, CD58, CD59, CD63, CD74, CD81, CD9, CD99, CDC50A, CDH1, CDH19, CEBPA, CEBPD, CELF2, CFH, CFHR2, CFI, CHCHD7, CHL1, CHMP2B, CHMP4A, CHPF, CHPT1, CHRDL1, CHST3, CIB1, CLEC2B, CLEC3B, CLEC7A, CLIC4, CLIP1, CLN5, CLSTN1, CLU, CMPK1, CMTM6, CNP, CNPY2, COBL, COL14A1, COL15A1, COL16A1, COL18A1, COL21A1, COL5A1, COL5A2, COL5A3, COL6A2, COL9A3, COMMD8, COPS7A, COPZ2, COQ10B, CORO2B, COTL1, COX7A1, CPNE3, CPQ, CREB3L2, CREBL2, CREM, CRH, CRISPLD2, CRY2, CRYAB, CRYBG3, CRYL1, CSF1R, CSGALNACT2, CSRP1, CSTA, CTDSP1, CTDSPL, CTNNAL1, CTNND1, CTSA, CTSC, CTSH, CTSK, CTSO, CX3CR1, CXCL10, CXCL12, CYB5R1, CYB5R2, CYP1B1, DAAM2, DAB2, DAG1, DCAF6, DCN, DDX60, DEGS1, DEPTOR, DHRS3, DIRAS3, DISC1, DKK3, DMD, DNMBP, DOCK9, DPY19L1, DPYD, DRAM1, DST, DUSP22, DUSP3, DUSP6, DYNLT3, ECHDC2, ECM1, ECM2, EDNRB, EEIG1, EFCAB14, EFEMP2, EFHD2, EFR3A, EGFR, EHBP1, EHD2, EHD4, ELAVL1, ELF1, ELK3, ELOVL5, EMC7, EMCN, EMP2, ENDOD1, ENG, EPB41L2, EPHA3, EPHX1, EPS15, EPS8, ERAP1, ERBB2, ERBB3, ERBIN, ERF, ESYT1, EVC, EVI2B, EVI5, EXOSC10, EXT2, F13A1, F3, F8, FA2H, FADS3, FAM114A1, FAM120A, FAM3C, FAS, FAXDC2, FBLN2, FBLN5, FBN1, FBN2, FBXO2, FEM1C, FEZ2, FGF2, FGL2, FLI1, FLII, FMO1, FMO2, FNDC3B, FOLR2, FOXO1, FST, FSTL1, FSTL3, FTH1, FXYD1, FXYD5, FYCO1, FZD1, GABARAPL1, GALNT10, GALNT2, GAS2L1, GAS7, GATM, GBE1, GBP1, GBP2, GCA, GCLM, GDPD5, GFRA3, GGT5, GHITM, GIMAP4, GIMAP5, GIMAP6, GLT8D2, GNG11, GNG12, GNS, GPC3, GPM6B, GPR137B, GPX3, GRAMD2B, GRB10, GSAP, GSN, GSTK1, HABP4, HBEGF, HCFC1R1, HEBP2, HEPH, HERC6, HEY1, HLA-A, HLA-B, HLA-DMA, HLA-DMB, HLA-DPA1, HLA-DPB1, HLA-DQA1, HLA-DQB1, HLA-DRA, HLA-DRB1, HLA-E, HLA-F, HLA-G, HMGCL, HNMT, HOXB7, HSDL2, HSPA12A, HSPB2, HSPG2, HTATIP2, ICMT, ID3, IDI1, IFI16, IFI27, IFI35, IFI44L, IFIH1, IFIT1, IFITM1, IFITM2, IFITM3, IFNGR1, IFNGR2, IGF1, IGFBP4, IGFBP5, IGFBP6, IGFBP7, IGSF1, IKBKB, IL10RA, IL10RB, IL13RA1, IL15, IL1R1, IL1RAP, IL6ST, ILK, INPP5D, INSIG1, IQGAP2, IRF1, IRF2, IRF7, IRF8, IRF9, IRS1, ISCU, ISG15, ISG20, ISLR, ITGA4, ITGA6, ITGA7, ITGAM, ITGAV, ITGB1, ITGB4, ITGB8, ITIH5, ITM2A, ITM2B, ITPK1, ITPKB, ITPR1, ITPR3, ITPRID2, ITSN1, ITSN2, JADE2, JAK1, KANK1, KANK2, KAT2B, KCNMB4, KCTD12, KCTD9, KDELR3, KIAA0513, KIF13B, KIF16B, KLF6, KLF9, KLHL21, KRCC1, LAMA2, LAMA4, LAMB2, LAMC1, LAMP2, LARGE1, LASP1, LAT2, LDLR, LEF1, LEPR, LGALS1, LGALS3, LGI1, LHFPL6, LIMA1, LITAF, LMBRD1, LMCD1, LMNA, LMO2, LMTK1, LPAR1, LPAR6, LPL, LPP, LRIG1, LRP10, LRRC17, LST1, LTBP4, LUM, LY75, LY86, LY96, LYST, MAF, MAL, MAN1C1, MAN2A1, MAN2A2, MAN2B2, MAP1A, MAP1LC3B, MAP3K11, MAP4, MAPKAPK2, MARCHF2, MATN2, MBD2, MBNL1, MBP, MCAM, MCTP1, MCUR1, MDFIC, MEF2C, MEGF9, MEOX2, MEST, METRN, MFN2, MFNG, MFSD1, MIA, MICALL2, MID1, MID1IP1, MOCS2, MON2, MORC4, MOSPD2, MOXD1, MPZ, MRPS28, MS4A4A, MS4A6A, MSN, MSR1, MSRA, MT1E, MT1F, MT1G, MT1H, MT1HL1, MT1X, MT2A, MTARC2, MTCH1, MTR, MVP, MX1, MX2, MXRA8, MYC, MYL9, MYOF, MYOT, NACC2, NAP1L2, NAV3, NBL1, NCAM1, NCOR2, NCSTN, NDEL1, NDP, NDRG2, NFATC1, NFE2L2, NGFR, NHERF1, NIBAN1, NID1, NID2, NLGN4X, NMI, NMRK1, NOTCH1, NOTCH2, NPC1, NPC2, NPR2, NQO2, NR1H3, NR2F2, NR3C1, NR3C2, NR4A2, NRN1, NRXN1, NRXN3, OAS1, OAS2, OAT, OGN, OLFML1, OLFML2A, OLFML2B, OLFML3, OPTN, ORAI3, OSR2, OSTM1, P2RY14, P4HA2, PALLD, PALM2AKAP2, PALMD, PAMR1, PAQR6, PARP4, PBXIP1, PCSK1, PCSK5, PDE8A, PDGFC, PDGFD, PDGFRL, PDP1, PDZD2, PEA15, PEPD, PER1, PER3, PGRMC1, PHF11, PID1, PIEZO1, PIGK, PIK3IP1, PINK1, PIP4K2A, PLA2G4A, PLAAT3, PLAAT4, PLAT, PLCG2, PLEC, PLEKHA4, PLEKHB1, PLEKHF2, PLEKHO2, PLK2, PLLP, PLP1, PLPBP, PLPP1, PLPP3, PLS3, PLSCR1, PLSCR4, PLXND1, PMP2, PMP22, POLR2L, PON2, PPCS, PPFIBP1, PPP1R12B, PPP1R1A, PPP2CB, PPP2R5A, PPT1, PPT2, PRCP, PRELP, PRKCH, PRNP, PROS1, PRR13, PRR5, PRRG1, PRSS23, PSAP, PSMB9, PSME1, PTGDS, PTGER4, PTGS1, PTPRC, PTPRE, PTPRZ1, PUDP, PURA, PXDC1, PXN, PYGL, QKI, RAB11FIP5, RAB13, RAB20, RAB21, RAB22A, RAB29, RAB2A, RAB31, RAB7A, RAB9A, RABGAP1L, RAC1, RALB, RALBP1, RAMP3, RAP1A, RARRES2, RASL12, RASSF2, RB1, RBMS1, RCAN1, RCAN2, RCN3, RDX, RECK, REEP5, RELN, RER1, RGL1, RHBDF1, RHOC, RHOG, RHOQ, RIN2, RIT1, RNASE1, RNASE4, RNASE6, RNF13, RNF130, RNF6, RPS6KA1, RPS6KA3, RRAGC, RRAS, RRBP1, RREB1, RUBCN, S100A10, S100A4, S100A6, S100B, SAMHD1, SASH1, SASH3, SAV1, SBSPON, SCCPDH, SCD, SCN7A, SCP2, SCPEP1, SDC3, SDC4, SDCBP, SDF4, SDHD, SEC22B, SEC62, SEL1L, SELENOP, SELENOT, SELENOW, SELP, SELPLG, SEMA3B, SEMA3C, SEMA3G, SERINC1, SERINC3, SERPINA3, SERPINB1, SERPINB9, SERPING1, SERPINI1, SERTAD2, SFRP4, SFRP5, SGCE, SGMS1, SH3BGRL, SH3BGRL3, SHFL, SHOC2, SIGIRR, SLC15A3, SLC2A10, SLC30A1, SLCO1C1, SLCO2A1, SLCO2B1, SLIT2, SLK, SMARCA2, SMOX, SNAP23, SNCA, SNCG, SNX10, SNX13, SNX3, SORBS1, SOS2, SOWAHC, SOX10, SOX13, SOX9, SP100, SP110, SPARC, SPARCL1, SPATA6, SPHK1, SPON2, SPRY1, SPTBN1, SPTLC1, SPTSSA, SQOR, SRPRA, SRPX, SRPX2, SSPN, ST6GALNAC2, STAB1, STARD13, STAT6, STK10, STK3, STOM, STON1, STS, STXBP3, SUCLG2, SWAP70, SYDE1, SYNGR1, SYNM, SYNPO, SYPL1, TAB2, TACC1, TANK, TAP1, TAPBP, TAX1BP3, TBC1D15, TBC1D9B, TCEAL1, TCEAL9, TCF7L1, TCFL5, TCIM, TDRD7, TENT5A, TFAP2A, TFE3, TFPI, TGFB1I1, TGFBR2, TGFBR3, TGOLN2, THBS4, TIGAR, TIMP3, TJP1, TLE1, TLN1, TMBIM1, TMC6, TMED10, TMED5, TMEM109, TMEM140, TMEM176A, TMEM176B, TMEM184B, TMEM248, TMEM267, TMEM47, TMEM50B, TMEM9B, TMOD2, TMT1A, TNFAIP6, TNFRSF12A, TNFRSF1A, TNFSF10, TNS1, TNS2, TNS3, TNXB, TOB2, TOGARAM1, TOR1AIP1, TPCN1, TPD52L1, TPP1, TPPP3, TPT1, TRAM1, TRAM2, TRAPPC3, TRIM22, TRIM38, TRIM8, TRIP10, TRIP6, TSPAN8, TXNIP, UBA7, UBR2, UFL1, UGCG, UGP2, USP25, USP8, UTRN, UTS2, VAMP1, VAMP3, VAMP5, VCL, VGLL3, VIM, VIP, VPS13D, VWA5A, WARS1, WBP4, WFDC1, WIPF1, WIPI1, WLS, WWC3, WWP1, WWTR1, YBX3, ZCCHC24, ZDHHC7, ZEB2, ZFP36L1, ZFP36L2, ZMAT3, ZMYM6, ZMYND11, ZNF106

Column: 1476-4598-12-70-S2.xlsx-McArdleWilzén_12_Down-Gene_ID
Genes (911): AAMDC, AAMP, AASDHPPT, ABCB1, ABCB9, ABCG4, ABHD11, ABI2, ABLIM3, ABR, ACAT1, ACD, ACOT13, ACTR1A, ACTR2, ACVR1B, ACVR2B, ACYP2, ADCY1, ADORA2A, ADPRM, ADRA2C, AGAP1, AGBL5, AK5, AKAP13, AKAP7, AKR1C1, AKR1C2, AKT3, ALDH3A2, ALDH5A1, ALDH7A1, ALDOC, ALPK1, AMIGO2, AMPD2, ANAPC1, ANK3, ANXA6, AP1S1, AP2A2, AP2B1, APBB1, APC, APC2, APH1A, APOBEC3C, APOL2, APP, ARB2A, ARF3, ARHGAP26, ARHGEF12, ARL1, ARL5A, ARVCF, ASB8, ASL, ASTN1, ASTN2, ATG12, ATOSB, ATP1A3, ATP1B1, ATP2B4, ATP5MC2, ATP6V1A, ATP6V1E1, ATP7A, ATP8B1, ATP9A, ATXN1, B3GAT1, B4GALT2, B4GALT5, BAALC, BASP1, BAX, BAZ2A, BAZ2B, BBLN, BCAT1, BCL7A, BDH1, BEGAIN, BICD1, BIN1, BIRC2, BLOC1S1, BLTP2, BLVRA, BPHL, BRAP, BRD2, BRD3, BRD9, BRINP2, BTBD8, BTG1, BTN3A2, BUD23, C11orf71, C2CD2L, C2CD3, C5orf22, CACNA2D2, CACNB3, CACNG4, CADM1, CADM3, CALB1, CAMK2B, CAMKK2, CAND1, CAP2, CAPN10, CASD1, CASP9, CBFA2T2, CBFB, CBX6, CCDC90B, CCNB1IP1, CD24, CD9, CDC42, CDH10, CDH12, CDH22, CDIPT, CDK19, CDK5, CDK5R2, CDK9, CDKN1C, CELF3, CEND1, CENPB, CEP170, CEP43, CEP68, CERT1, CFAP410, CFLAR, CHD3, CHD4, CHD5, CHGB, CHL1, CHST12, CIAO1, CIRBP, CISD1, CITED2, CLASP1, CLIP2, CLNS1A, CLSTN1, CLSTN3, CNNM3, CNPY2, CNR1, CNTNAP2, COA4, COG5, COPA, COX5B, COX7C, CPNE3, CRADD, CRCP, CREB1, CREB5, CRK, CRMP1, CRYZL1, CSDC2, CSDE1, CSPG5, CSRNP3, CSTPP1, CTNNB1, CUEDC1, CUL5, CUTA, CXXC4, CYB5R1, CYP46A1, CYP51A1, CYRIA, DACH1, DBT, DCAF7, DCLK1, DCTN1, DCTN2, DDA1, DDAH1, DDIT3, DDX25, DDX41, DEAF1, DEGS1, DENND1B, DENND2A, DENND5B, DENR, DFFA, DGKB, DGKD, DGKI, DIPK1A, DIXDC1, DKK3, DLGAP4, DMTN, DNAJA2, DNAJB2, DNAJC15, DNAJC6, DNM1L, DPM3, DRD2, DSTYK, DTX3, DUSP10, DUSP26, DUSP4, DYNC1LI2, DYNLRB1, DYRK2, ECE1, ECEL1, EDF1, EHBP1, EI24, EIF3I, EIF5A, ELP3, EMG1, EML2, ENTPD3, EPAS1, EPB41L3, EPHA5, EPHB6, EPN2, EPRS1, EPS15, ERC1, ERC2, ERP29, EXOC3, EYA1, EYA4, F2R, FABP3, FAIM2, FAM131B, FAM168A, FAM169A, FAM216A, FAR2, FAT4, FAXDC2, FBP1, FBRS, FBXL18, FBXO2, FBXO21, FBXO41, FBXO9, FBXW12, FEZ2, FGD6, FGF14, FIS1, FKBP1B, FLCN, FLOT2, FLRT1, FOLR1, FOXD1, FOXJ2, FOXO3, FRMD4A, FRS3, FRY, FSCN1, FTO, FXR2, FXYD6, FYN, GAB2, GABARAPL1, GABBR1, GABRB1, GAL, GALNT11, GALNT6, GALT, GAMT, GATAD1, GATC, GATD3, GDF15, GDPD5, GFOD1, GIN1, GIT1, GLG1, GNA11, GNAS, GNB2, GNB5, GNG4, GNPTAB, GNS, GOLM1, GOSR1, GPR153, GPR161, GPR22, GPR27, GRAMD1B, GRB2, GRK3, GRK6, GSDME, GSK3B, GSTM1, GSTM2, GSTM3, GTF2H3, GTF2H5, GTPBP6, GTPBP8, GUCY1A1, GUK1, HAUS2, HDAC5, HDAC9, HECA, HHAT, HIP1, HIP1R, HIPK1, HIVEP2, HMBOX1, HMOX2, HMX1, HP1BP3, HPCAL1, HPCAL4, HRH1, HRK, HSD17B7, HSPB1, HTR3A, HTRA2, HYOU1, ICA1, IDH3G, IDS, IFT46, IFT52, IGF1R, IGSF1, IL10RB, IMP4, ING3, ING4, INSM1, IQCC, IQCE, IRS2, ISG20L2, ITGAE, ITPA, ITPKC, KCNAB1, KCNB1, KCNH2, KCNK3, KCNMB4, KCNS3, KCTD13, KDM6B, KHK, KIAA0408, KIAA0930, KIF3A, KIF3B, KIF3C, KIF5C, KLF12, KLF3, KLF7, KLHDC8A, KLHL20, KLHL22, KLHL24, KLRB1, KMT2A, KRAS, KRIT1, LAMA4, LDOC1, LEPROT, LGALS8, LIN7B, LIN7C, LMBR1L, LPIN1, LRP6, LRP8, LRPPRC, LRRC2, LRRC23, LRRC41, LRRTM2, LYRM4, MAGEA1, MAGI2, MANSC1, MAP1B, MAP1LC3B, MAP2, MAP2K6, MAP3K12, MAP3K5, MAP4, MAP7, MAP9, MAPK10, MAPK8IP2, MAPRE3, MARCHF6, MARCKS, MARK4, MAVS, MCF2L, MCUR1, MDH2, ME1, MED13L, MEF2D, MEIS2, MEX3D, MFAP3L, MGAT3, MGAT4B, MGAT4C, MINDY1, MKRN1, MLST8, MNT, MOAP1, MOSPD3, MPC2, MPHOSPH8, MPV17, MPZ, MREG, MRM3, MRPL28, MRPL48, MRPL57, MRPS17, MRPS33, MRTO4, MSH3, MTCH1, MTX1, MUC5AC, MXD4, MXI1, MYCBP2, MYL6B, MYO1C, MYO9A, MZT2A, MZT2B, NACAD, NARS2, NAV3, NCAM1, NCDN, NDEL1, NDRG3, NDUFA9, NDUFAF3, NDUFC2, NDUFS2, NEBL, NECAB3, NEDD4L, NELFCD, NELFE, NELL1, NELL2, NENF, NEURL1, NIT1, NKAIN1, NLGN4Y, NLRP1, NOS1AP, NPRL3, NR1D2, NRBP1, NRCAM, NRIP1, NRIP3, NRSN2, NRXN1, NSFL1C, NSMF, NTRK1, NUCKS1, NUDCD3, NUMA1, OAZ1, OGDH, OLA1, OPTN, ORAI2, OSBPL1A, OSBPL8, OSTF1, OXR1, PAAF1, PACSIN2, PAK5, PAM, PARP8, PBX1, PCBP2, PCBP3, PCDH9, PCDHA9, PCIF1, PCLO, PCYOX1, PDAP1, PDE2A, PDLIM4, PDLIM5, PDSS2, PEA15, PEBP1, PEX16, PEX5, PFDN5, PFKL, PFKM, PHACTR2, PHF1, PHF20, PHOX2A, PHYHIP, PI4KB, PIGP, PIGZ, PIK3R1, PINK1, PIP5K1C, PIPOX, PITPNA, PJA2, PLCB1, PLD2, PLEKHA1, PLEKHA5, PLEKHB2, PLSCR3, PLXNA3, PLXNC1, PMAIP1, PMM1, PMP22, PMPCB, PMVK, PNMA2, PNOC, POLR1B, POLR1D, POLR1E, POLR2E, POMGNT1, POT1, POU4F2, POU6F1, PPFIA2, PPFIBP1, PPIE, PPIG, PPME1, PPP1R11, PPP1R16B, PPP1R9A, PPP2R1A, PPP4R3B, PRCC, PREP, PRG2, PRKACB, PRKCI, PRKCZ, PRPF40A, PRR5, PTMS, PTOV1, PTPN4, PTPRH, PTPRN, PTPRN2, PTPRO, PUS3, PWP1, PYGB, PYROXD1, QPCT, QTMAN, R3HDM2, R3HDM4, RAB3A, RAB3GAP1, RAB4A, RAB5B, RAB6A, RAB6B, RABGAP1L, RABIF, RAC3, RAD1, RALA, RALBP1, RALGDS, RALY, RAMP1, RAMP3, RANGAP1, RANGRF, RAP2A, RAPGEF4, RASSF7, RBFOX1, RBFOX2, RC3H2, REEP1, REEP2, REEP5, REL, RETREG1, RFTN1, RFX5, RGS17, RGS9, RHOC, RHOQ, RHOT1, RIT2, RMC1, RMND1, RNASEH1, RNF10, RNF11, RNF115, RNF126, RNF187, RNF216, RPH3A, RPL14, RPL37, RPL6, RPL8, RPL9, RPS14, RPS3, RPS6KA2, RSL1D1, RSRC1, RTCA, RTN4, RUFY3, RUNDC3B, RUNX1T1, RUSC1, RXYLT1, RYBP, RYR2, SAMD14, SARM1, SATB1, SBF1, SC5D, SCAF11, SCAND1, SCAPER, SCARB2, SCCPDH, SCG2, SCN2A, SCN3A, SCN3B, SCNN1A, SCRN1, SEC22B, SEC63, SEMA4C, SEMA4F, SERINC1, SERINC3, SF3B1, SFRP1, SGSM2, SGTA, SH2B2, SH3BP5, SHANK2, SHC1, SHC2, SHOX2, SIDT2, SIRT2, SKIC2, SLC16A7, SLC18A1, SLC19A1, SLC25A11, SLC25A16, SLC25A6, SLC26A2, SLC35E1, SLC6A2, SLC7A5, SLC8A2, SLCO3A1, SMAD1, SMARCC2, SMG7, SNAP25, SNCA, SNPH, SNRNP35, SNX27, SOBP, SOCS5, SOWAHC, SOX4, SPAG6, SPAG7, SPATA20, SPATA2L, SPATS2, SPEG, SPIN1, SPTB, SPTBN1, SPTBN4, SRD5A1, SREK1IP1, SRI, SRPK2, SRSF11, SRSF8, SSBP2, ST3GAL2, ST3GAL6, ST6GALNAC5, ST8SIA1, STAG2, STEAP3, STK25, STT3A, STUB1, STX16, STX1A, STX8, SUB1, SULT4A1, SUPT3H, SUPT6H, SV2C, SYBU, SYN2, SYN3, SYNGR1, SYNGR3, SYT1, SYT11, SYT13, SYT5, TAC3, TAGLN3, TARS1, TAX1BP1, TBC1D17, TBC1D9, TBC1D9B, TBCA, TCF20, TCF25, TCF4, TCF7L2, TCTN2, TDG, TEK, TFAP2B, TFAP4, TFEB, TGOLN2, TH, THSD7A, THTPA, TIMM13, TIMM22, TIMM8B, TIPRL, TLE2, TLE5, TMBIM4, TMEM106B, TMEM11, TMEM160, TMEM176A, TMEM183A, TMEM255A, TMEM59L, TMEM94, TMSB10, TNPO1, TNPO2, TNPO3, TNRC6B, TOLLIP, TOMM20, TOX3, TRA2A, TRAF4, TRIB2, TRIO, TRPV2, TSKU, TSPAN31, TSPAN5, TSPAN9, TSPYL1, TSPYL4, TTBK2, TTC27, TTC39A, TTLL1, TUFT1, TWF1, UBE2D4, UBXN7, UCHL1, UFC1, ULK1, UNC119, UNC45A, UNKL, UPP1, UQCC1, USE1, USP33, USP5, VAMP2, VAMP4, VGLL4, VPS11, VPS72, VWA5A, VWA8, WASF3, WASHC3, WDR13, WDR47, WIPI2, WNK1, WSB1, WSB2, YIPF5, YPEL1, YPEL5, YWHAQ, ZBTB16, ZBTB20, ZBTB38, ZC2HC1A, ZEB2, ZFAND3, ZGPAT, ZKSCAN1, ZMAT3, ZMIZ2, ZNF12, ZNF226, ZNF264, ZNF331, ZNF365, ZNF451, ZNF573, ZNF611, ZNF669, ZNF692, ZNHIT1, ZPR1

Column: 1476-4598-12-70-S2.xlsx-McArdleWilzén_13_Down-Gene_ID
Genes (932): AAK1, ABLIM3, ACHE, ACKR1, ACOT7, ACP2, ACTB, ACTL6B, ACTR10, ACTR1A, ACVR1B, ACYP2, ADARB1, ADCY1, ADD1, ADD2, ADGRB2, ADRB2, AGO3, AGPAT1, AGRN, AHDC1, AHI1, AHR, AK1, AK5, AKAP6, AKAP7, AKIRIN1, AKR1C1, AKR1C2, AKT3, ALCAM, ALDH3A2, ALDOC, AMIGO2, AMPH, ANK1, ANK3, ANKMY2, ANKRD6, AP2A2, AP3B2, APBA2, APBB1, APC, APLNR, APLP1, APOD, APOE, APOL2, APP, ARF3, ARF5, ARHGAP1, ARHGDIB, ARHGEF10L, ARHGEF11, ARHGEF3, ARHGEF9, ARID1A, ARL3, ARL6IP5, ARMCX3, ARPC5, ARPP19, ARSF, ASB8, ASIC1, ASIC2, ASTN1, ASTN2, ATAT1, ATMIN, ATN1, ATP13A2, ATP1A3, ATP1B1, ATP2A3, ATP2B4, ATP5IF1, ATP6AP2, ATP6V0A1, ATP6V0B, ATP6V0C, ATP6V0D1, ATP6V0E2, ATP6V1A, ATP6V1B2, ATP6V1E1, ATP6V1G2, ATP6V1H, ATP8A2, ATP9A, ATXN1, AURKAIP1, B2M, B3GAT1, B4GALT2, B4GALT5, BACE1, BAD, BASP1, BAZ2B, BBLN, BBS9, BCL10, BEND5, BICD1, BICRAL, BLCAP, BLVRA, BNIP3L, BRD4, BSCL2, BSDC1, BST2, BTBD3, BTBD8, BTN3A2, C1S, C1orf216, C1orf50, C3, CAB39, CACNA2D2, CACNA2D3, CACNB1, CACNB3, CACNG4, CADM1, CADM3, CALY, CAMK2B, CAMK2G, CAMK2N1, CAMTA1, CAP1, CAP2, CAPN1, CAPN2, CAPZB, CASD1, CAVIN2, CBX4, CBX7, CCDC28B, CCDC88A, CCDC92, CCL19, CCL5, CCSER2, CD151, CD2, CD200, CD3D, CD44, CD48, CD52, CD59, CD74, CD8A, CD9, CDC42, CDC42BPA, CDC42EP4, CDH12, CDIPT, CDK11A, CDK5, CDK5R2, CDK9, CDKN2D, CELF2, CEP104, CEP170B, CERT1, CHD5, CHGB, CHRNA3, CHST1, CHST12, CLCN6, CLCN7, CLEC3B, CLIP2, CLIP3, CLPTM1, CLSTN1, CLSTN3, CLTB, CLTCL1, CLU, CMAS, CMPK1, CNPPD1, CNR1, CNTFR, CNTNAP2, COL6A1, COPA, CORO1A, CORO2B, COXFA4L2, CPE, CRAT, CREBL2, CRIP1, CRIP2, CRK, CROT, CRY2, CRYAB, CSDC2, CSPG5, CSRNP2, CSRNP3, CSRP1, CSTPP1, CTNNBIP1, CTNND2, CTSH, CTSK, CTSO, CUEDC1, CUL4B, CYB561, CYB5R1, CYB5R3, CYBA, CYFIP2, CYLD, CYP46A1, CYP51A1, CYTH1, DBH, DCLK1, DCN, DCTN2, DCTN3, DDAH2, DDX24, DEAF1, DENND1B, DENND5B, DERA, DFFA, DGKA, DGKD, DIPK1A, DKK3, DLC1, DMTN, DNAJB14, DNAJB2, DNAJC16, DNAJC6, DNAJC8, DNM1, DNM3, DOCK4, DOCK9, DOK4, DPP6, DPYD, DPYSL3, DPYSL4, DRAP1, DRD2, DSTYK, DTX3, DUSP22, DUSP26, DUSP3, DUSP8, DYNC1H1, DYNC1I1, DYNC1LI2, DYNLRB1, DYNLT3, ECE1, ECEL1, EEF1A2, EFCAB14, EFHD2, EFNB2, EFNB3, EHD4, ELAVL4, ELMO2, ELOVL4, ENG, ENO2, ENTPD3, EPB41L1, EPB41L3, EPHA5, EPHB3, EPHX1, EPN2, EPS15, ERC1, ERC2, EXOSC10, EZH1, FADS3, FAIM2, FAM131A, FAM131B, FAM3C, FAXDC2, FBXO2, FBXO42, FBXO9, FGF13, FIS1, FKBP1B, FLII, FLOT2, FLRT1, FNBP1, FOXJ2, FOXO1, FRS3, FRZB, FSCN1, FUCA1, FXYD5, FXYD6, FXYD7, FYN, GABARAP, GABARAPL1, GABBR1, GAP43, GAS7, GATA2, GATAD1, GBP1, GCH1, GDPD5, GET1, GFRA3, GIMAP4, GLG1, GLYR1, GNAI1, GNAI2, GNAO1, GNAZ, GNB1, GNB2, GNB5, GNG3, GNPTAB, GNS, GPC1, GPR153, GPR161, GPR22, GPX3, GRB10, GRB2, GRINA, GRK3, GSDME, GSE1, GSK3B, GSN, GSTK1, GYG2, HCFC1R1, HECTD3, HIP1, HIPK1, HIVEP2, HK1, HLA-A, HLA-B, HLA-C, HLA-DMA, HLA-DPA1, HLA-DPB1, HLA-DRA, HLA-DRB1, HLA-E, HLA-F, HLA-G, HMGCL, HMOX2, HMX1, HPCAL4, HSD17B7, HSPB1, ICMT, IDS, IFI27, IFI6, IFIT1, IFITM1, IL10RB, IL13RA1, IL32, IL7, ING4, INPP1, INTS11, IPO13, IRF1, IRF2, IRF7, IRF9, ISCU, ISG15, ITGA7, ITGA8, ITM2A, ITM2B, ITM2C, JAK1, JCAD, JUN, JUND, JUP, KCNAB2, KCNB1, KCND2, KCNK10, KCNMB4, KCTD2, KHDRBS1, KIAA0513, KIAA0930, KIDINS220, KIF1A, KIF1B, KIF3A, KIF3B, KIF3C, KIF5C, KIFAP3, KLC1, KLC2, KLF11, KLF7, KLHDC8A, KLHL22, KLRK1, KPNA6, KRAS, L1CAM, LAMA4, LASP1, LEF1, LEPROT, LGALS8, LIN7B, LIN7C, LMBR1L, LMBRD1, LPCAT4, LRP8, LRRC41, LRRC47, LRRFIP1, LRRFIP2, LRRN3, LRRTM4, LTB, LYST, MACF1, MAGED2, MAGI2, MAOA, MAP1A, MAP1LC3B, MAP2, MAP2K4, MAP3K12, MAP3K3, MAP7, MAP7D1, MAPK1, MAPK3, MAPK8IP1, MAPK8IP2, MAPK8IP3, MAPK9, MAPRE2, MAPRE3, MAPT, MARCKS, MARCKSL1, MAST2, MAX, MBP, MCF2L, ME1, MEAF6, MED13L, MED21, MED8, MFN2, MGAT3, MGAT4B, MGAT4C, MGST3, MINK1, MKRN1, MLLT11, MMP15, MOAP1, MORF4L1, MPC2, MPP2, MPP3, MPZL1, MSN, MTCH1, MTMR9, MTSS1, MX1, MXRA7, MYC, NACAD, NADK, NAGK, NAV3, NBPF10, NCAM1, NCDN, NCOR2, NDFIP1, NDRG2, NDRG3, NDRG4, NEBL, NECAP1, NECTIN3, NFYC, NIT1, NKAIN1, NLRP1, NMRK1, NOC2L, NPFF, NR3C1, NRAS, NRCAM, NRG1, NRP1, NRP2, NRSN2, NRXN2, NSFL1C, NSG1, NSG2, NTAN1, NTRK1, NUCB1, NXF1, OAT, OAZ2, OPTN, ORAI2, OSBPL10, OSBPL3, OSBPL9, OSTF1, OSTM1, P4HA2, PAFAH1B1, PAK3, PAK5, PALM, PALM2AKAP2, PANK4, PARK7, PBX1, PCBD1, PCDH7, PCLO, PCNX2, PCSK1N, PCYOX1, PDE2A, PDE4DIP, PDK2, PDP1, PDPK1, PEA15, PEF1, PEG3, PER3, PEX11B, PEX14, PGD, PHACTR2, PHF1, PHLDB1, PHOX2A, PI4KA, PI4KB, PIGK, PIGT, PIK3CD, PIK3R1, PINK1, PIP4K2A, PIP4K2B, PITPNA, PJA2, PKIA, PLAAT3, PLCL1, PLD3, PLEC, PLP1, PLVAP, PLXNA1, PLXNC1, PMEPA1, PMM1, PMP22, PNMA2, PNMA8A, PNMT, POLR2A, POU2F2, PPCS, PPDPF, PPIE, PPME1, PPP1R12B, PPP1R1A, PPP1R26, PPP1R9A, PPP2CB, PPP2R5B, PPP3CB, PPP3CC, PRCC, PRCP, PRDM2, PRG2, PRKACB, PRKAR2B, PRKCB, PRKCH, PRKCZ, PRMT2, PRPH, PRR5, PSAP, PSMB9, PTGDS, PTMS, PTN, PTP4A2, PTPRA, PTPRF, PTPRH, PTPRN, PTPRN2, PUDP, PYGB, QPCT, R3HDM4, RAB11B, RAB14, RAB15, RAB2A, RAB3B, RAB5B, RAB6A, RAB6B, RABGAP1L, RABGEF1, RABIF, RAC1, RAC3, RALA, RALGDS, RALGPS1, RALY, RAMP3, RANGRF, RAP1GAP2, RAP2A, RAPGEF5, RASSF1, RBFOX1, RBFOX2, RBL2, RCAN1, RCAN2, REEP1, REEP5, RER1, RERE, RETREG1, REV3L, RFK, RFTN1, RGS17, RGS3, RGS4, RGS5, RGS7, RGS9, RHOC, RIMS2, RIMS3, RIN2, RND2, RNF10, RNF11, RNF115, RNF19B, RNF216, RNF220, ROGDI, RPS6KC1, RRAGC, RTL8C, RTN1, RTN2, RTN3, RUBCN, RUFY3, RUNDC3A, RUNDC3B, RUNX1T1, RUSC1, RYBP, S100A10, S100A4, S100PBP, SAMD14, SARAF, SCCPDH, SCG2, SCN2A, SCN3A, SCN3B, SCN9A, SCP2, SCPEP1, SCRN1, SDC3, SDF4, SDHB, SEC22B, SEC61A2, SELENOW, SEMA4F, SERINC1, SERINC3, SERPINB6, SGSM2, SH3BGRL3, SH3GLB2, SHOC2, SIGIRR, SLC15A3, SLC18A1, SLC18A2, SLC27A3, SLC29A1, SLC2A4RG, SLC38A10, SLC6A2, SLC9A6, SLCO2A1, SLCO3A1, SMARCC2, SNAP25, SNN, SNPH, SNX10, SNX27, SNX3, SOBP, SORBS2, SOX4, SP110, SPAG9, SPATS2, SPEN, SPIN1, SPOCK1, SPOCK2, SPOP, SPTAN1, SPTBN1, SPTBN4, SRPK2, SRR, SRSF4, SSBP3, STMN2, STMN4, STOML1, STX12, STX1A, STX7, SV2A, SYN1, SYN2, SYN3, SYNGR1, SYNGR3, SYT11, SYT17, SYT5, SZRD1, TACC1, TAGLN2, TAGLN3, TAOK3, TAP1, TAPBP, TAX1BP1, TBC1D17, TBC1D9, TCAF1, TCEA2, TCF25, TCF7, TCF7L2, TDRD7, TECPR2, TEK, TERF2IP, TFAP2B, TFEB, TGOLN2, TH, THRA, TIMM22, TLE5, TLN2, TMBIM4, TMBIM6, TMCC1, TMEM106B, TMEM11, TMEM151B, TMEM160, TMEM222, TMEM255A, TMEM50A, TMEM50B, TMEM59, TMEM59L, TMSB10, TMX4, TNFAIP3, TNFSF10, TOLLIP, TPPP3, TRAK2, TRAPPC14, TRAPPC3, TRIM2, TRIM22, TRIM3, TRIM36, TRPV2, TSPAN13, TSPAN4, TSPAN5, TTC39A, TTLL1, TUBA1A, TUBA4A, TUBB2A, TUBB3, TUBGCP4, TUFT1, TXLNA, TXNIP, UBE2D4, UBE2L6, UBE4B, UBR2, UCHL1, UGCG, UNKL, UPP1, UROD, USP33, UTP11, VAMP2, VAMP3, VASP, VAT1, VEGFB, VPS13D, VWA5A, WASHC3, WASL, WDR37, WDR47, WIPF2, WIPI2, WSB1, WWP1, YIPF1, YIPF5, YPEL1, YWHAB, YWHAH, YWHAQ, YWHAZ, ZBTB16, ZBTB20, ZBTB38, ZC2HC1A, ZFAND3, ZFHX4, ZFP36L2, ZFPM2, ZHX2, ZKSCAN1, ZMIZ2, ZNF12, ZNF365, ZNF423, ZNF652, ZNF91, ZNHIT1
